Paper: PMC12838090
Source: Rummagene, which extracts columns of genes from supplementary tables. Genes are given as human symbols even where the study used another organism, and not in the table's order.

Column: biology-15-00179.nxml-Table_1-Gene
Genes (12): ACLY ACSL5 ACSM3 ADIPOR2 ADIRF ASIP BDH1 FBN1 FGFBP1 LPL TIMP2 TPPP3
